Paper: PMC5868632
Gene lists read by software from the paper's tables and supplementary files (Rummagene). Names were converted to human gene symbols, whatever the organism studied; row order is not kept.

Column: mp2017166x16.docx-0-Genes_identified_in_this_study
Caption: Click here for additional data file
Genes (24): APEX1 ATXN1 COL6A1 CTNNA1 EEF1G EIF3K FEZ1 GANAB GBA2 HLA-E HNRNPU KIF1A LGALS1 MRPL11 NT5C2 PDHB PDZD4 RPL3 RPS9 RPSA SPP1 TAGLN TIMP1 ZXDC
